Paper: PMC12155666
Gene lists read by software from the paper's tables and supplementary files (Rummagene). Names were converted to human gene symbols, whatever the organism studied; row order is not kept.

Column: iovs-66-6-23_s002.xlsx-supp4-Supplemetary_table_3_plasma_cytokines_asssociated_with_DR_using_WGCNA_package
Genes (12): TYRO3 CHRDL2 CCDC80 CLUL1 VCAN RNASE3 ADGRG2 DDC ANGPTL1 CXCL12 S100P SSC4D

Column: iovs-66-6-23_s002.xlsx-supp5-Supplementary_table_4_Logistics_regression_models
Genes (11): ANGPTL1 CHRDL2 SSC4D CXCL12 CCDC80 ADGRG2 DDC RNASE3 TYRO3 CLUL1 CLEC5A
